Gene lists read by software from the paper's tables and supplementary files (Rummagene). Names were converted to human gene symbols, whatever the organism studied; row order is not kept.

Genes (199): A1BG, A2M, ACTA1, ACTB, ACTG1, ACTN1, ADIPOQ, AFM, AGT, AHSG, ALDOA, AMBP, ANKRD28, ANXA2, APCS, APOA1, APOA2, APOA4, APOB, APOC1, APOC3, APOD, APOE, APOH, APOL1, APOM, ATRN, AZGP1, B2M, BCHE, BTD, C1QA, C1QB, C1QC, C1R, C1RL, C1S, C2, C3, C4A, C4B, C4BPA, C4BPB, C5, C6, C7, C8A, C8B, C8G, C9, CA1, CASP14, CAT, CD14, CD5L, CFB, CFD, CFH, CFHR1, CFHR2, CFI, CFL1, CLEC3B, CLU, CNDP1, CP, CPB2, CPN1, CPN2, CRP, CST3, CSTA, DCD, DSC1, DSG1, DSP, ECM1, EFEMP1, ERN1, F10, F11, F12, F13A1, F13B, F2, F5, F9, FBLN1, FCN3, FERMT3, FETUB, FGA, FGB, FGG, FLNA, FN1, GAPDH, GC, GPLD1, GPX3, GSN, HABP2, HBA1, HBB, HBD, HGFAC, HP, HPR, HPX, HRG, HSPB1, IGF2, IGFALS, IGLL1, IGLL5, IRAK1, ITGA2B, ITGB3, ITIH1, ITIH2, ITIH3, ITIH4, JCHAIN, JUP, KIF20B, KLKB1, KNG1, KRT6B, LBP, LCAT, LGALS3BP, LIMCH1, LOC102724971, LPA, LRG1, LUM, LYZ, MASP1, MRPS9, MST1, MYH9, MYL12B, ORM1, ORM2, PF4, PFN1, PGLYRP2, PKM, PLEK, PLG, PLTP, PON1, PPBP, PPIA, PRDX2, PRG4, PROC, PROS1, PTGDS, PZP, QSOX1, RAP1B, RBP4, S100A7, S100A8, S100A9, SAA1, SAA4, SELENOP, SERPINA1, SERPINA10, SERPINA3, SERPINA4, SERPINA5, SERPINA6, SERPINA7, SERPINB3, SERPINC1, SERPIND1, SERPINF1, SERPINF2, SERPING1, SMARCA4, STOM, TAGLN2, TF, TLN1, TMEM198, TPM1, TPM4, TTR, TUBA4A, TUBB1, TUBB4B, UBC, VCL, VTN, VWF, YWHAZ
Column: 11_2025_2007_MOESM4_ESM.xlsx-Tabelle1-Gene_names

Paper: PMC11825557
